Source: Rummagene, which extracts columns of genes from supplementary tables. Genes are given as human symbols even where the study used another organism, and not in the table's order.

Genes (16): ADORA2A IFNGR1 IL10RA IL1B IL1R1 IL6R IRF3 IRF4 KDM6B KLF4 PPARG SOCS1 SOCS3 STAT1 STAT6 TLR4
Column: Table2.CSV--targets
Caption: Click here for additional data file

Genes (8): EGFR IL10 IL10RA SOCS1 SOCS3 STAT1 STAT3 STAT6
Column: Table7.CSV--Gene
Caption: Click here for additional data file

Paper: PMC9035596
